Paper: PMC8795284 (part 2 of 4)
Gene lists read by software from the paper's tables and supplementary files (Rummagene). Names were converted to human gene symbols, whatever the organism studied; row order is not kept.

Column: 41392_2022_882_MOESM26_ESM.xlsx-Previously_reported_interactome-Unnamed_2
Caption: We also compared this research with some previous reports (Supplementary Tables S21–**S25**)  Table S25
Genes (332): GPAA1 MRPS25 CEP350 CEP135 ADAM9 GIGYF2 AAR2 COMT TLE3 PRRC2B NGLY1 PTGES2 CSDE1 ELOB DCAF7 WFS1 EIF4E2 RBM41 CEP112 PDZD11 PCNT PABPC4 MYCBP2 FASTKD5 AP2A2 ITGB1 GGH TUBGCP2 NUP214 SELENOS HSBP1 ACSL3 DDX21 JAKMIP1 NSD2 GOLGA2 FBLN5 MTARC1 NUP54 POR TMED5 CENPF ARL6IP6 PITRM1 RAB8A FAM162A IL17RA SLC44A2 ATP13A3 STC2 SPART AGPS PKP2 ZNF318 CEP250 RAP1GDS1 ETFA SLU7 CHMP2A COLGALT1 STOM TCF12 NDUFAF2 LARP7 TYSND1 FBXL12 RHOA FBN1 CISD3 UBAP2L THTPA NDFIP2 BCKDK SLC30A7 IMPDH2 CSNK2B TLE1 TLE5 NDUFB9 RRP9 DCTPP1 SIL1 CLIP4 NUTF2 MRPS5 INHBE SCCPDH MARK3 TOR1A UBAP2 TUBGCP3 RALA PRKAR2A TOMM70 HOOK1 PMPCA GNB1 SRP72 AATF NUP98 ZYG11B RTN4 TAPT1 CSNK2A2 GDF15 ATP6V1A PCSK6 HS6ST2 DCAKD TRIM59 TIMM8B MTCH1 TIMM29 MOV10 DNMT1 SMOC1 GNG5 RAB14 USP13 PLEKHF2 NINL TBCA NPC2 NPTX1 FOXRED2 GRPEL1 ALG5 TMEM39B MFGE8 CEP68 BRD4 DDX10 GRIPAP1 PUSL1 SIGMAR1 BZW2 ALG11 CHPF LOX RAB5C RBX1 TIMM10 ZC3H7A G3BP1 PVR CHPF2 REEP6 MIB1 QSOX2 ATE1 YIF1A GTF2F2 RAE1 NEU1 FYCO1 GOLGA3 RIPK1 DNAJC11 AKAP9 BRD2 DNAJC19 AP2M1 EXOSC2 RAB1A ERGIC1 PPIL3 TIMM9 MDN1 CCDC86 ACADM FBN2 EMC1 SBNO1 TM2D3 PRIM2 UGGT2 NUP210 EIF4H TSLIG3A AP3B1 PMPCB PIGS MIPOL1 ELOC OS9 ECSIT POLA1 SLC25A21 CYB5R3 MARK1 RAB2A FAM8A1 WASHC4 NARS2 C1orf50 RAB18 PSMD8 POGLUT2 GOLGA7 FAR2 TMEM97 NOL10 FKBP10 HMOX1 HEATR3 PRKAR2B MEPCE TOR1AIP1 SAAL1 EDEM3 TARS2 TBK1 G3BP2 HDAC2 TIMM10B LMAN2 CLCC1 UBXN8 SDF2 RETREG3 AKAP8L SLC30A6 VPS39 FKBP15 SIRT5 TRMT1 CWC27 DPY19L1 AASS RDX DPH5 PDE4DIP ADAMTS1 CYB5B CNTRL NIN POFUT1 PIGO PTBP2 RPL36 STOML2 SNIP1 PLOD2 SCAP NGDN BCS1L AKAP8 RAB7A LARP4B HS2ST1 EXOSC3 COQ8B CIT SEPSECS BAG5 PABPC1 FKBP7 MRPS2 SLC30A9 ERMP1 RNF41 PLD3 VPS11 NUP88 POGLUT3 SRP19 MAP7D1 ALG8 ZC3H18 RBM28 HECTD1 ERLEC1 GGCX GOLGB1 TBKBP1 GPX1 F2RL1 USP54 MRPS27 RAB10 NHERF1 INTS4 ACAD9 ARF6 IDE PLEKHA5 CDK5RAP2 EXOSC5 SCARB1 ATP5MG ERP44 ZDHHC5 HYOU1 REEP5 ATP6AP1 GHITM SUN2 GCC1 LARP1 ZNF503 CEP43 MPHOSPH10 POLA2 MARK2 ERC1 NLRX1 NUP62 NAT14 GLA ABCC1 PPT1 SLC27A2 PRIM1 UPF1 EXOSC8 MOGS ATP1B1 GCC2 ANO6 COL6A1 CUL2 NDUFAF1 MAT2B NEK9 ERO1B NUP58 SRP54 PRKACA GORASP1 CRTC3 GFER PLAT

Column: 41392_2022_882_MOESM26_ESM.xlsx-Proteins_in_the_lung-Gene_Symbol
Caption: We also compared this research with some previous reports (Supplementary Tables S21–**S25**)  Table S25
Genes (64): ATP5MG PABPC1 DCAKD TOR1AIP1 AP2A2 TRMT1 PPT1 BRD2 RAE1 AP2M1 PITRM1 TOR1A PRKAR2A POR NUP62 NUP88 RAB1A CSDE1 GHITM SEPSECS MEPCE ERMP1 RAB18 TBCA ACADM ATP6V1A GOLGA2 G3BP1 STOML2 MPHOSPH10 GTF2F2 GGCX PLEKHF2 ALG5 CSNK2B GNG5 RPL36 RTN4 RAB2A MRPS2 ACAD9 SLC25A21 EXOSC2 SRP19 ZNF503 NUP54 SRP54 ATP1B1 STOM MOGS PMPCB TUBGCP2 BCKDK UPF1 RAB7A CCDC86 COL6A1 FBN1 PKP2 RAB14 TBK1 NLRX1 VPS11 ZDHHC5

Column: 41392_2022_882_MOESM26_ESM.xlsx-Proteins_in_the_lung-PreyGene; 41392_2022_882_MOESM26_ESM.xlsx-Proteins_in_the_liver-PreyGene
Caption: We also compared this research with some previous reports (Supplementary Tables S21–**S25**)  Table S25
Genes (22): SLC27A2 SBNO1 GOLGA7 GTF2F2 PMPCB STOML2 TBCA AGPS GPX1 PPT1 MPHOSPH10 ATP5MG TBKBP1 PLOD2 HMOX1 NHERF1 UBXN8 POLA1 AP2A2 AP3B1 RRP9 NUP98

Column: 41392_2022_882_MOESM26_ESM.xlsx-Phosphosites_in_the_lung-Gene_Symbol
Caption: We also compared this research with some previous reports (Supplementary Tables S21–**S25**)  Table S25
Genes (26): MPHOSPH10 LARP1 CCDC86 GNG5 NUP88 FBN1 PRKAR2A MEPCE COL6A1 BRD2 G3BP1 CSNK2B RAB7A NGDN ZNF318 PLEKHF2 RAB14 BCKDK EXOSC5 ZDHHC5 SRP19 ZNF503 ERMP1 ARL6IP6 PKP2 TRMT1

Column: 41392_2022_882_MOESM26_ESM.xlsx-Phosphosites_in_the_lung-PreyGene
Caption: We also compared this research with some previous reports (Supplementary Tables S21–**S25**)  Table S25
Genes (13): HMOX1 TBKBP1 MPHOSPH10 GOLGA7 POLA1 SBNO1 GPX1 PLOD2 RRP9 GTF2F2 AGPS UBXN8 AP3B1

Column: 41392_2022_882_MOESM26_ESM.xlsx-Proteins_in_the_liver-Gene_Symbol
Caption: We also compared this research with some previous reports (Supplementary Tables S21–**S25**)  Table S25
Genes (66): RPL36 RAB18 EXOSC5 RTN4 STOML2 PKP2 ACAD9 MOGS CSDE1 DCAKD CCDC86 COL6A1 BRD2 ERMP1 MRPS2 PRKAR2A NUP88 SRP54 RAB14 RAE1 ZNF318 UBAP2 SLC25A21 TRMT1 STOM GOLGA2 MPHOSPH10 RAB2A ALG5 G3BP1 PITRM1 ACADM AP2A2 NLRX1 PABPC1 PMPCB ATP5MG PLEKHF2 POR BCKDK NUP62 GGCX AP2M1 CSNK2B TBK1 TUBGCP2 SEPSECS UPF1 GNG5 FBN1 RAB1A SRP19 MEPCE PPT1 NUP54 ZDHHC5 TBCA GTF2F2 ATP6V1A TOR1A GHITM ATP1B1 VPS11 SLC27A2 RAB7A EXOSC2

Column: 41392_2022_882_MOESM26_ESM.xlsx-Phosphosites_in_the_liver-Gene_Symbol
Caption: We also compared this research with some previous reports (Supplementary Tables S21–**S25**)  Table S25
Genes (28): ZNF318 COL6A1 RAB14 SEPSECS MPHOSPH10 TOR1AIP1 ACAD9 TRMT1 STOML2 ACADM ERMP1 GTF2F2 GNG5 G3BP1 ARL6IP6 PLEKHF2 CCDC86 BRD2 RAB7A ZDHHC5 EXOSC5 MEPCE FBN1 PRKAR2A PKP2 NUP88 BCKDK POR

Column: 41392_2022_882_MOESM26_ESM.xlsx-Phosphosites_in_the_liver-PreyGene
Caption: We also compared this research with some previous reports (Supplementary Tables S21–**S25**)  Table S25
Genes (16): GTF2F2 GOLGA7 SBNO1 MPHOSPH10 PLOD2 UBXN8 RRP9 AP3B1 HMOX1 TBKBP1 SLC27A2 AGPS STOML2 PMPCB GPX1 POLA1

Column: 41392_2022_882_MOESM19_ESM.xlsx-Sheet1-Name; 41392_2022_882_MOESM21_ESM.xlsx-Lung_filtered-Raw_data
Caption: proliferation (MAP2K1 and MAP2K2), and metabolism (AKT3, PKCi, and AMPKs) were activated (Supplementary Table **S18**)  Table S18
Genes (11): CDK1 EIF2AK2 CDC42BPA MAPK13 CDK2 NEK2 CSNK2A2 MAPK10 MAP2K1 MAP2K2 CLK2

Column: 41392_2022_882_MOESM24_ESM.xlsx-Table_S23_mccVShsa_lung_DES-Gene_name
Caption: Table S23
Genes (702): RIPK4 ERBB2 VSIR YTHDC1 MPRIP HS1BP3 UBE2O CEP43 EIF4G1 NCKIPSD MME RREB1 CCDC102A SPTBN1 RPA1 DUSP16 EVPL PHIP DACH1 NR2C2 CLIC1 CTNNB1 NEDD4L TBC1D23 ARHGAP23 ZC3H18 GLUD1 USP8 BACH2 MAP3K2 ATG13 GIT1 RICTOR TBC1D5 IWS1 TNRC18 NME2 PCDH7 CA2 SIGIRR LMNB2 TRIM28 PPP4R3A AK2 NUMA1 KPNA4 PLCD1 AHCTF1 ATG9A NFIX NOTCH2 NCKAP5 DGCR8 HERC1 XRCC5 HDAC7 CEP152 FBXL20 PARG FAM53C CALCRL PRCC DBN1 SOS1 CYFIP1 FLNA SULT1C2 ALDH1A1 ITPR3 FGFR3 ZNF687 TMCC3 EPB41L1 ARMCX1 MAP4K2 ATF2 BAIAP2 HSPB1 UBL7 ADGRL2 PKP2 MS4A1 PALM2AKAP2 ARHGAP27 DCAF15 PHACTR1 CHD2 BAG1 HAL KANK2 RYBP CRY1 HARS2 SULT1A2 DOCK9 NCOA3 ARID4B NAGK STARD8 PARD3B SPECC1L HMGCS1 RALY PER1 CPSF3 GCOM1 CHAMP1 GPCPD1 MYH9 SEMA6A MX2 PSD4 RBBP6 FAT2 FRA10AC1 NOL3 HNRNPU TPR MAP2K4 PLEKHA2 MTFR1L VEPH1 KRIT1 PLEKHF2 RIC8A RBM33 TOM1L1 ZNF318 USP42 MAP2 VAMP1 SNX2 PAPSS2 TCF4 SPTAN1 TACO1 MTSS1 APBB2 CIC KDM2B NEIL2 ACIN1 RHOC MYCBP2 DSP SNX12 LMNA TRAPPC10 SSH2 GSTM1 BCLAF1 NGDN CCNL1 SCAF11 SUB1 DHX16 PKP4 NOL9 PYCR3 ATRIP SORBS1 COQ9 DYNC1I2 LIMA1 AKAP12 SPATS2L PALLD SLC38A1 SAP130 TNS1 TJP1 PGM1 MON2 DENND4A SPEN TMCC2 MYRIP TOPORS DOK3 HMGB2 MCRS1 DST YWHAE IQSEC1 NCKAP5L SUDS3 FGA ARHGEF16 THOC1 RUBCN PPP2R3A PRRC2A EIF5B ZNF592 KANK1 SGTB BICC1 LRRN4CL KLC1 PLXNC1 SPRYD3 MARCO PGM5 MAP1S KDM5C XAF1 STON2 MARCKSL1 NCOA5 BCAS1 MATR3 PHKA2 MTPN ABLIM1 KDM4B PEA15 NCOR2 MAD1L1 TKT POLD3 CHD3 JCAD TLN1 MAP1B CNOT12 CNP MAP1A ZNF276 LEO1 FILIP1L IFIT1 SIPA1L1 GAS2L1 H2BC18 SUMO1 ZMYM3 CDK5RAP2 COPE PDPK1 ARHGEF1 CASS4 BCL9 H1-4 L3MBTL2 PGAM4 FCHSD2 RRP15 EXOC8 PCYT1B CHD1 IFFO1 DMD SAC3D1 ARMCX3 CEP170 PLXND1 ZNF521 RETREG3 REPS1 SHANK2 MIGA2 MYO18A GMDS NUP153 SIN3A SPAG9 BMPR2 TPI1 WASF2 AP1AR NUMB SCML1 MTMR14 SCARF2 ITGA4 PHF3 PPA2 PWP2 KAT6A DNM2 ANKRD26 WDR70 TRIM5 USP14 ITFG2 CDK7 ABLIM2 AMFR HEXIM2 TPM1 CDC16 BCL6 FASN ADAM10 TRA2A PTPRA CDK11B CALHM5 CLCC1 TAF6 TGM2 L3MBTL3 CGNL1 NUP88 TRIM3 PML DPYSL3 PFKM ALDOC VAMP3 PHC1 BCL11B TAF7 SUPT6H TOP2B VIM GPATCH8 DMXL1 DYNC1LI1 KIAA0930 GTF3C4 NUCKS1 SRSF9 KCNAB2 CAT PRKAB1 NEUROG3 GOLGB1 CAPN1 DLL4 SAFB VIRMA PRRC2B PPP1R7 CHD4 HDGFL2 IFIT5 GUCY1A1 PHKA1 ZMYND8 NKTR EPS15L1 KNG1 DPYSL2 MYH10 USP5 GSE1 MDH1 NECTIN1 MDC1 MEPCE CLINT1 PHLDB2 DENND6A RAI1 OGA PRKD2 MAP3K6 SYNPO PRKDC AGAP1 AFAP1L2 SYBU NAA10 BCL2L14 CLNS1A RAF1 PRRC2C ZNF397 ARHGDIA IQCE TMEM185B LARP1 FAM131B TP53BP1 ERLIN2 SRCAP TRIM24 ANK2 HECTD1 PPIP5K2 TBC1D22A MIER1 ZFP36L2 SDK1 HSPH1 SMARCC2 MAGED2 ARHGEF6 KAT7 EHD1 PDE4D BRD2 HIRIP3 VGLL4 MACO1 HDAC2 HBB MX1 UBR4 EIF2B5 EIF3C GPR34 BCL7C ENOX2 GNAI2 PAG1 SH3GL1 EPB41L2 AMOTL2 ZNF641 CHCHD3 AFDN SEC22B CALU CAVIN1 CWC25 RPS6KA4 VAPB CASKIN2 DNMBP BECN1 PARD3 AKNA KIF1B TRIL ZC3H13 SNX1 DCHS1 ADH5 CTNNBL1 ZFP90 SAXO6 CRIP2 MEAF6 EPN2 HSD17B12 CD2AP ERC1 ATP5F1C SSBP3 SUPT5H MAP3K1 LRRK2 GPRC5C GATA2 SACK1H SRSF11 DNAL1 SNX3 ITPR2 HYPK DSTN AQP4 FAM13A VCPIP1 EIF3G SPARCL1 ODF2 NRBP1 NEO1 PDS5B TRAPPC8 TRIP12 PGM2 MPHOSPH8 ESYT2 PRKAB2 TSEN54 GAB1 DNAJC9 THRAP3 MXRA7 ESAM DCK XRCC6 ANXA2 ENSA NIBAN1 OSBPL3 CDC42BPG ARHGAP32 KIAA1217 G3BP1 MAP4K4 RASA3 SUCO RTN4 EIF3H C2CD2L SND1 CALD1 CEP170B PHACTR4 SNTB2 LIMCH1 DLG3 LUC7L2 SORBS2 LTBP2 ZNF768 UBA1 RALGAPB SCAF1 EIF3B RPRD1A AKAP13 DBI LSP1 CWC22 ACSL4 ABL2 LRBA SLF2 RPS4Y2 MED1 TRRAP MTA3 PRKCA SAMHD1 TRIM21 TACC2 PARP12 HIP1R MEF2A ZNF638 APRT PRICKLE2 SRRM1 SUGP2 MSN CHD6 PAK4 PFKP TLE2 DLG4 MAP3K3 DCLK1 NUP214 SH3BP5L GORASP1 TFEB SF3A1 PTPRM PRPF40A LZTS2 CCDC9 INTS14 TOX2 WDR44 DENND5A STARD13 DBR1 PLEC SLK ATN1 NUCLEOLIN GPN1 CRABP2 SIRT6 ARHGAP31 CUL9 CRTC1 TNS2 BAG3 INPP5D ARHGEF2 GTF3C2 RBM12 WDR20 RPRD2 SHROOM3 MCCC1 UIMC1 LMO7 APBA1 HAUS8 TFAP4 PHC3 ANK1 SEC31A HSF1 SORBS3 KTN1 BUD13 SCEL UTP20 STRIP1 TMPO UBE2H RBCK1 TRAPPC12 RAD23A PEX5 MCOLN1 PPIL4 ZNF503 PJA2 AFAP1L1 BCAM ALDH3A2 CSPP1 DENND3 FMNL1 PLCB4 WNK1 POM121 ERCC6 GATAD2B PATJ PRAM1 SYNPO2 TCP1 COXFA4 EVA1B PGK1 CASP6 PKM TJP3 TRPS1 ARHGEF17 SVIL UGP2 AKAP1 KIAA1328 EPS8L2 PLCL1 S100A8 NUP160 MED13L CD44 CENPC AGER IRF2BP2 PHF2 ANAPC2 ANKIB1 APOA1 MECP2 TBX3 KMT2A WDR11 TBC1D24 ATRX PEAK1 RAPGEF2 TRIM35 TRA2B PRP4K CAVIN2 RNF11 TADA3 LIMD1 SREBF2 ARHGEF15 EHBP1L1 STXBP3 PRMT2IP SASH1 DBT KMT2D PPP6R3 CEP350 SYNE2 WRNIP1 WDR33 ABLIM3 TCOF1 RSF1 HNRNPH1 FLNC SPHK2 NEK9 SRSF5 TMC6 GPM6A ATF7IP RBM15 RBM10 ARHGDIB MISP SLTM CDK12 ACTN1 CARHSP1 MORC3 CDC42BPB NELFA MAGI3 TMEM94 MYO9B RPAP1 SLC66A2 CLTA RBM25 DENND4B CLK3 PWWP2A RNPC3 FBN1 CDK13 CTNND1

Column: 41392_2022_882_MOESM24_ESM.xlsx-Table_S23_mccVShsa_lung_DES-Gene_name_1; 41392_2022_882_MOESM25_ESM.xlsx-Table_S24_mccVShsa_liver_DES-Gene_name_1
Caption: Table S23
Genes (1104): ERRFI1 MAP2K2 PDCD4 ENO1 NIPBL TOM1 PFKL TCOF1 MSANTD2 SUV39H2 IGF2BP2 WDR43 KCTD3 ATXN2L RUBCN TNS2 CAMSAP1 VDAC2 NCOA3 MGA RREB1 YEATS2 POLR2A RBL1 HDAC1 KDM2B ITPRID2 FASN RNPC3 TRAFD1 HSF1 H1-2 RBM12B DEPDC1B TSC22D4 DDX55 SKP1 PRC1 CTR9 POP1 MDM4 SSB SH3KBP1 PTBP3 RRP1 ANP32B MRPS16 TBC1D15 YRDC AHSG AKR1B1 AKR7L NF1 CYBRD1 GPRASP2 SAV1 RAD50 SH2D4A SLC4A1AP HCFC1 RALGPS2 GIT2 PACS1 IGF2R LCE3D RPS17 HNRNPM TRIM24 RGL2 MAP7D1 FLNC RALGAPA1 DMTN PANK2 TCF20 ARHGAP5 PIKFYVE RFC1 SQSTM1 PTPN13 PUM1 DDA1 RBMX2 CD2BP2 ARHGEF28 TKT PLCD3 PRRT3 NSD3 TUBGCP5 VPS26A TCP11L1 TASOR2 AKAP10 SENP3 PIEZO1 UNC13B NMD3 CPD KIAA1217 HUWE1 PRKAR2A CARHSP1 SOBP DPF2 ATP13A3 HARS2 NKTR EMD WDR70 SGTA DDX42 TRIP10 ARHGEF39 APBB2 PRPSAP1 ASAP1 NEDD4L PRPF40B SYNJ2 PTPN21 EAPP AFAP1 MET EPB41L1 PCM1 ZMYND8 SRCAP PATJ AMPD2 ATG2B UHRF1 KIF23 PTPN14 GPATCH8 MED14 WDR55 SRRM2 MNAT1 DST ZC3HC1 SGTB LARP1B SMC4 VAMP4 MCM6 LEO1 LARP1 ZC3H14 SMARCC1 CCNL1 NAP1L4 STK17A GRIP1 PRKDC STK24 PYGO2 SUGP1 BYSL REEP4 H4C1 GTPBP4 TSSC4 RPS6KB1 STX4 PDCD5 PBRM1 LARP7 RPS20 NAV3 BUB1 RAB3IP ARFGEF2 PSIP1 ABI2 ANKRD39 MEPCE CDK11A RRP9 MYH9 PDS5B PCF11 SLC4A7 ZSCAN18 NUCKS1 SYNE1 RANBP2 LYAR NCAPG CLIP2 RACK1 HECTD1 FRMD4A DNAJC17 SEC61B PNN ARHGEF7 HNF1B DNMT1 POLR1G PTK7 TTC28 SNRPC AKAP11 TNRC6C USF1 EIF2AK4 DHX8 USP14 MSI1 SNTB2 C2CD2L ARNT FLNB CSRP1 ELF4 FNDC3B RELCH SLAIN2 YAP1 OSBPL3 ABCF1 POGZ TNS3 ZFC3H1 PPP1R10 RERE PRKACA PDE8A FLCN CREB1 RABGAP1 ITPR3 TASOR HS1BP3 RGS10 VIRMA ZNF622 STT3B DDX39A FMNL3 BOD1L1 UFD1 ZEB1 SYNE2 BCL9L HNRNPUL1 TXNL1 TRA2A TOP2B ID2 TMEM131 BAIAP2 JPH1 MAP3K2 MAGED2 RIPOR1 SRRT NBN R3HDM1 CDK7 VIM JPT2 ECT2 CPSF2 MTA3 MAP3K7 TJP1 RALGAPB MCM7 FUBP1 PHRF1 ERC1 SLC16A1 H2BC11 USP32 FLII PI4KA NCAPH JCAD RHBDF2 SRBD1 USP47 RASL11A FAM117A RNF213 MVB12A GPATCH2L SYNPO SPTAN1 ZMYM2 UQCRC1 BCL2L13 LRWD1 MTCL1 TRPS1 WDR20 WIZ PHF8 LMNB2 RPL28 FBXO46 TAF12 ABCC3 MCM4 SLCO4A1 STARD13 POLDIP3 FIP1L1 IKBKB ATL3 CDK11B CBX3 TRIM11 DYNC1LI1 SORBS1 ZNF444 SLC18A3 EIF3CL PHF6 HNRNPK STK3 PID1 KMT2B VCP RMDN3 HSPA9 UBE4B NONO SRRM1 GTF3C4 MYO18A ABLIM1 EGFR CCZ1 CFDP1 RAPH1 TSNAX YTHDC1 TBC1D14 RNASEH1 RETREG3 ALYREF EP400 TBC1D9B ZC3HAV1L RCAN1 LIMCH1 EIF5 RPL24 CLIP1 ATRX UCKL1 SPP1 GCFC2 ACAP2 TAF7 EIF4B MYL12A MACF1 EHMT2 KMT2D PARD3 PUS1 MAP1S RAF1 HJURP NDE1 CXADR RANBP3 CYFIP1 DTL EEF2 MARK2 GEM FAM53A WASHC2C PRKAB1 PTPRU MPHOSPH8 PAPOLG DMWD CDCA7 RAB11FIP2 NOLC1 NCBP1 BMPR2 TUSC2 RBBP6 TBC1D4 UBE2O MARCKS CNOT2 NUFIP2 EFR3A MYCBP2 ABCB1 TRA2B IQSEC1 ABL1 RICTOR SPIRE1 RRN3 CHD3 ADD3 RBMS1 SRSF11 KAT5 MAPRE3 CTNNA1 ITSN1 KIF1A NSMCE4A MAP2K4 ZFAND3 ANLN CCT4 RIF1 ARHGAP23 ETV6 ZC3HAV1 SGPP1 IFT54 EZH2 FRMD6 DNTTIP2 MYH10 SLC25A46 ZNF609 MFF KHSRP GPRIN1 SF1 MSN PGLS ATN1 KHDRBS1 EIF2A KLC2 RBM8A CTPS1 HMGA1 PHACTR2 CDC26 CDK17 RBM25 MPDZ ACIN1 LRCH4 TRIM28 ATG9A GFPT1 TJP2 SNAPIN SIN3A PARP10 KIF3B TRIM25 OSBPL10 PACRGL FILIP1L AFDN ARHGAP39 HEATR6 TSC2 CEP170 CCDC61 DDX24 ARHGAP1 HSPH1 ADD1 LMNA CAV1 EFHD2 DDX17 CCAR2 PLEKHA2 CSDE1 MTDH BCL2L12 EML4 BIVM CRTC3 NIBAN1 TEPSIN HOMER3 PSMA3 VCL BCL10 DOCK9 ABLIM3 MED1 DSN1 BCAS3 SUN2 SLC20A1 UBE2J1 EIF3C MDC1 PABIR1 TRRAP INTS10 WDR91 SPEN GSK3B SCRIB COPA HERC2 FOXK1 PPP1R9A PSMB5 INCENP MPRIP FAM76B THOC2 COIL DENND4C PUM2 KDM1A CIT TMX1 LEMD2 NPM1 TMPO C9orf78 EIF4ENIF1 ZFP36L1 HSP90AB1 ZNF687 PSMD2 SUZ12 MKI67 SMG8 SEPTIN2 XPC ZFP91 C2CD5 CARS1 RNH1 STK11IP RING1 C1orf52 SAFB DDX18 NSD1 NAB2 UTP20 KDM2A NCBP3 MGMT CTTN WDHD1 RSRC2 TOR1AIP1 SRF NAP1L1 DEPDC5 DKC1 CD2AP SUPT6H ZNF638 RNPS1 MZT2A RLIM NOP58 AHNAK ZNF316 USP10 MBD1 RETREG2 WDCP SAC3D1 SRSF3 DIDO1 BABAM1 RFFL STMN1 SPECC1L EIF5B SLC4A4 SRP14 DDX54 SUDS3 BACC1 KIAA0930 RPS6KA3 FLNA PPP6R3 PHLDB2 MSL1 HNRNPC EIF4G1 NADK PTGFRN IFI16 OSBP HABP4 EEPD1 NFKB2 BRAF MFAP1 METTL1 PKM SPTBN1 SYMPK RANBP1 MAP2K3 IWS1 PPP1R14A OSBPL6 BCKDK LIG1 CCDC9 COBLL1 MADD SNW1 GIGYF2 RCC2 MITF DBN1 PRKAR2B SAMD4A PGRMC1 DPYSL2 CCDC86 SIPA1L3 SAE1 TRIM47 MICALL2 FRA10AC1 CDH6 MYLK ACTN1 SF3B2 SCAF8 ITGB1 CLTC ARFGAP3 MAST2 USP24 MTA2 SMTN CEBPZ SCARF2 ARHGEF12 RAD18 RCC1 CBX8 ZFR SYNRG RBM7 HAUS6 CDC42SE1 AJUBA SYAP1 CHAF1A MPST ZDHHC5 HSPBP1 FHIP1B PTPN1 TPR SURF6 LYST ARL6IP6 MEF2A PPFIA3 MICAL3 NOPCHAP1 NSFL1C RRAS2 SEC16A REPS1 MTMR2 DGCR8 FAM110A MASTL PKP4 XRN2 STRN4 TBC1D1 WDR59 LCE3E WDR77 PTDSS2 DYNC1LI2 CHAMP1 MCMBP ABCC4 FNBP1 UBAC1 UBXN7 SPIRE2 MYL9 IRF2BP1 ADAR KIAA1671 KIAA1143 OXSR1 MAP2K7 VDAC1 DCAF15 SCAF1 LARP4B PSMF1 ELAVL1 KBTBD11 PATL1 DPYSL3 KIF1C PLEKHA5 PRKCA PARP4 KRT18 MIB2 CDC42BPB KTN1 SEC22B PDPK1 BCLAF1 UBR4 JMJD1C CHAF1B PEA15 MTFR1L HNRNPH1 OPTN CENPF RBM34 SCAF11 ABR PROSER2 SP3 SERBP1 SAP30 CLASP1 PPIA DNAJC19 SCRN2 RSL1D1 SLIRP ATXN1 TNS1 LMNB1 NHSL3 ZNHIT2 SPICE1 MRPS31 WASHC2A SHROOM2 SIK3 ELAC2 SLC4A2 UTP11 XRCC6 PNISR KIFAP3 SNX2 PACSIN3 BRWD1 HDAC2 RPL22L1 MORC2 BAZ1B ACSS2 CDC23 SACK1H SH3RF1 MAP7D3 MAPK9 BAG4 NME2 TBC1D2 TANC1 MAPK14 CEP43 NCOA5 CRYBG1 SCML2 IMPDH2 PLK1 HNRNPA2B1 ERCC5 PLEKHG3 ZDHHC23 ANXA2 DBNL TPX2 LARP4 BCKDHA LSR PTPN12 AKAP13 ELF1 NCOR2 MSH6 MBD4 OSTF1 RB1 RANBP10 KPNA6 TUBA1B CCDC6 ATAD2 RBM26 BRD1 UPF1 DLG5 CDK18 SLC7A6OS TMEM184B AEBP2 H2AX PCBD1 CNOT12 ZFYVE19 CPSF3 USP36 ZHX3 UCK2 ANAPC1 DYRK1A PRR14 KANK2 SNIP1 ING5 PPIL4 ZBTB21 NCK1 EPS15L1 SRSF10 STRIP1 RRP1B PMS2 CDK13 HERC1 ATP13A1 PHIP CHD1 TRIM5 TRIO RAI14 RECQL4 KIF13B MTUS1 ARHGEF2 RBM17 SMARCAD1 AHCTF1 MID1 RHPN2 BOP1 TFPT RPLP1 UBR5 ATRIP NME1 LRCH3 RALY HIRIP3 CCNYL1 RACGAP1 GIT1 LRRFIP1 HNRNPUL2 RABGEF1 DCAF1 EHD4 SSRP1 ITGA3 PAK4 SPEG ZNF672 IRF2BP2 TNFAIP3 PPM1B HSPB1 PYGL CDKN1A ANXA4 TFAP4 PBK ARFGEF1 BAG2 USO1 PPP1R12A SNRK PHKA1 GNL3L NUMA1 RASSF8 RNF169 BRD3 PRPF6 CYB5B OGFR SVIL MZT2B PPIG PAXBP1 WDR37 MARK3 PPP1R18 ALDH1A1 DPP9 PDLIM7 ULK1 AMOTL2 BRPF1 PRKACG TRIM33 PPHLN1 CDC20 HNRNPU EPB41L3 ZYX SACK1G SETD2 ZMYM4 ACLY TNFAIP1 RSF1 ZNF22 DOCK7 NEK1 BRD2 MVP SH3BP4 MAP1B PSMD11 STK39 EDC3 TOP2A PPP1R12C NEK9 POLR1F CEP170B MYO9B VGF N4BP1 RPS16 DGKQ GMPS CCDC12 NCOR1 CDK12 PRP4K GARS1 GAPDH CGNL1 PHLDB1 STK10 RPA1 PLEKHA7 ARID1B WBP11 MAGI3 PKN1 MPHOSPH10 CCNH USP39 CDK5RAP2 SZRD1 MICALL1 ZNRF2 MIB1 GOLGB1 LNPK SYNGR2 NEK6 NELFE SSU72 PALLD NOP56 RALGAPA2 PKMYT1 NDRG1 SNTB1 FKBP5 SURF2 SNAP23 GBF1 PRKACB ANKLE2 SSH2 SLC26A6 MATR3 RBL2 RBM15 DONSON KDM3B NOP14 XPO4 PHF2 SHMT2 BAZ1A HDGF BCLAF3 HMGN1 VASP EEF2K STAT1 ARRB1 RPL29 SPAG9 AKAP12 KATNA1 RBM15B USP6 FNBP1L ETV3 VPS35 NUP35 SH3BP5L SORT1 PCBP1 CDK14 SYNM HNRNPA1 THRAP3 SON NCAPH2 ARHGAP29 LUZP1 EDC4 DFFA PLEKHH2 FOSL2 APC CCZ1B RIPOR3 TIMELESS PPFIBP1 TRIP12 STK4 BUD13 PRR35 PAXX TTC7A PKN2 FBXL20 AUTS2 POLA2 ZNF318 NEO1 EPB41L2 ANKIB1 NUP214 UBAP2L PHACTR4 CDYL HTT ALDOA SPINDOC ANP32D LIMK1 PARD6B CDC6 TP53BP1 NUP98 AMBRA1 NCOA1 RUNX1 JUNB TLN1 CTDP1 HDAC4 WWTR1 MYL12B DARS1 FAM53C MLF2 DCLK1 BZW1 HNRNPH2 INPP5E ZBTB7A UNK PTK2 AKT1S1 CDK2 ZC3H13 PLEC HDGFL2 CAMSAP2 POLR3E H1-3 YLPM1 ALB NUP107 RAPGEF1 TOPORS SMPD4 C2CD3 TRMT112 DNM1L OXR1 DDX23 WTIP AP3D1 CLASP2 SAFB2 STK25 PDCL3

Column: 41392_2022_882_MOESM23_ESM.xlsx-Table_S22_mccVShsa_liver_DEP-Gene_name
Caption: Table S22
Genes (966): DNAAF10 STXBP2 BTF3L4 IFIT5 NUFIP2 GLRX3 PARP3 RNF126 AP3D1 EXOG COLEC11 MX1 NUDT9 DFFA TCAF2 MAP4 TRIP4 GJA9 ACADS EIF2S1 MAP2 GLUD1 EPN2 IDH3B MRPL39 KANK2 DDX41 PFKP HRG GAS2 CAVIN2 MTMR14 ARFIP1 CRAT TBL1XR1 SAE1 DERA NADK2 CNIH4 PALM3 TUFM TARS1 DPYSL2 EEF2K AP3S1 RAI14 RNF31 COL14A1 LGALS8 CBR4 MRPL24 CNN3 SFXN1 AP1M1 TNS1 RPA2 TBL2 SYAP1 MRPL13 PTPMT1 VIPR1 SPRYD7 HMGCS2 GNG5 ADAR DARS1 ATP6V0D1 PDLIM2 UQCC2 RPRD1A COMMD4 NAP1L4 PODXL CD2AP BCAP31 PITRM1 SOWAHB TPST2 CDH1 AQR CETN2 CYB5R3 LYPLA1 BRD8 PSIP1 KMO MASP1 LIMD1 PLIN3 TMED2 DBNL SEC23A AGL RPS11 LTF ICAM1 IL4I1 CDV3 ERGIC1 TOM1 RTN1 GANAB COPS8 MACO1 MRPL2 POLR2B MACROH2A1 NIPSNAP3B GFM1 TXN2 DECR1 YBX1 PDK1 WDR44 WASHC5 RUVBL2 LUM ESYT1 YWHAB RILPL1 MAPRE2 NPEPPS EPHX1 HERC4 E2F4 ANP32E UBXN1 OTC STEAP3 LIMCH1 NUMB ARPC4 GUCY1A1 USP7 CC2D1A DNAJA2 PPIL4 SERPINB6 FNDC3B PCBP1 PON3 TBC1D15 MPHOSPH10 CARHSP1 N4BP2 LAMC2 MATR3 PTGR3 STAT2 MANEA GRN ETFDH HCLS1 SAR1B CD40 MCCC2 MSN UBA7 PTEN DIS3L2 TRRAP SORBS3 FMO4 PLEKHA6 LPL CYFIP1 HTRA2 GABARAPL2 OCRL MRPS23 BRK1 SERPINB8 DPM1 NUCB1 NCLN GHITM RBM12 PDZK1 HYCC1 SORBS1 AFAP1L2 PPP1R9B FKBP2 CLYBL VPS33A ELP3 BST1 SPATA20 VIRMA TUBGCP2 HSD17B6 CMBL GNAI2 RBM42 SNRNP40 NDST1 SFXN2 ASAP1 AZI2 CHTOP ACADSB GYS2 ARF6 MTREX AP2A2 LZIC MAK16 SLC33A1 LYPLA2 IARS1 NDUFV1 ERC1 MAOB PALMD MCRIP2 CPT2 TMOD3 HELZ2 VAPB MRPL19 CLASP1 UBAC1 HAGH OAS2 PRPF8 ABHD16A PDLIM1 OSTM1 CLTC CYP2C18 PFDN2 DAB2 EPS15L1 GIPC3 NPEPL1 PPP6C AIFM2 RAB17 AATF LAMTOR5 HSD11B1 BLMH ITGAV IFIT2 IARS2 SFRP1 COPA RTN4IP1 NIPSNAP1 CARD19 RAB8B TEP1 SOD3 TM9SF4 EPS15 LMO7 TTC38 MYH9 ARFGAP1 ALDH3A2 DIDO1 TMEM245 ERLIN2 ACP6 SF1 UBE2L3 ATG2A COL6A2 GOT2 AKAP12 CGNL1 AP2A1 TMF1 BCO2 DHX38 PEA15 TMPO SLC25A20 ECHDC1 LTBP4 THNSL1 MTARC2 WASF2 TPM3 PTPN9 MCCC1 URI1 AKAP13 YLPM1 DARS2 SAMM50 STAM LYRM1 ACSM5 SUPT6H NUP214 SNAPIN PRMT1 SCAF11 MTCH2 SLC27A1 RMND1 PHLDB2 DHX16 TNS2 PCID2 MFF SLC27A2 ESPN PGAM5 FNBP1L RDH11 PHLDB1 CPQ CALD1 COL1A1 NUP160 EIF4EBP1 HCFC1R1 ARFGAP2 RACK1 PCDH1 STX10 RHOT1 ATIC NAE1 KIF21A YES1 DUSP23 SARDH PARP14 COL4A2 SF3B1 KYAT3 RPS14 LAP3 SAFB2 ABCD3 OSBPL6 HEATR5B ERBB2 SRCIN1 LRRC59 RALGAPB PTER DCAKD SDHA PIGT MAP1B GATAD2B FGFR1OP2 TRAPPC11 RAE1 MED8 STAB2 YARS2 GMPPA PTK2 MTTP RNF123 MTFR1 RAB7A ERCC2 DCTN2 MAT2A CARS2 G3BP1 ALDH4A1 CERS2 RPS7 ALG5 MT-CO2 SDHC SLC23A1 PRKCSH PDK4 ACY1 SNRPA1 ILF3 VPS52 FARSB GATB SNAP23 NUDC ESAM RPL27 RRBP1 COQ6 PTP4A2 SEC23B MAN2A1 SPECC1L SAP30BP BABAM1 PEF1 POR THTPA RCN1 CDIPT UBE2R2 MRPL15 MLYCD BORCS7 ZDHHC6 LASP1 G6PD ARHGAP21 CCDC102A SCCPDH LRRFIP2 YAP1 DHX30 FARP2 SYPL1 PLOD1 FARS2 EIF3J AHCYL1 ZC3H11A CLMN ASIC3 DDX17 LETM1 RBBP4 ITGA6 NEIL2 DOCK7 TMEM135 SEC61A1 FLAD1 CFD MAGI3 CUL3 RAB3GAP1 CELF2 SON OCIAD1 MTMR12 BAG6 LTBP1 INPPL1 GLYATL1 ACAD9 DEK SFSWAP TJP2 UPF1 PSMD14 RBBP6 MAVS LPGAT1 DHRS7 CDK18 PSMD4 SERPINA10 NDRG2 PCBD1 COX6B1 VDAC2 CUX1 SH3GL1 MRPL37 VWA8 GATAD2A NDUFAF7 MAN2C1 BHMT2 MOGS ZNF830 DPP9 ATP5F1C HOMER3 CLUH GGA1 MTDH GPI C8A MRM2 RAB11FIP5 FBN1 SEPTIN9 HSPA12B MTR PCCB ANXA1 HSD17B10 BOP1 LMAN1 PLEKHA2 TPM4 SNX8 RAB43 NDUFAF3 SHOC2 KIF3B RAB2A ARHGEF11 PRELP PALM2AKAP2 PECAM1 APMAP LRRFIP1 MPRIP TAGLN2 TOR1AIP1 GUSB ESS2 EMD LARS1 EIF2A ANKFY1 DYNC1H1 PCK2 FMO5 FYCO1 SPCS2 ABLIM1 CMPK2 AIFM1 ATG3 PHB2 PC TMEM43 PREB TRAP1 CNRIP1 RPS4Y2 PARL UQCRC2 IGFBP3 DNM2 EIF3E RPS6KA1 CHMP4B SH3BGRL NOTCH2 SCLY HADHB AKAP8L NAA50 PNPLA6 KHSRP PATJ CD151 PABPC3 SPTAN1 CAST SURF1 GNA13 SERPIND1 PPP1R12C CHMP4C H2BC26 MYD88 CRIP2 GNPAT ITPR2 NUP205 DENND4A TMTC3 RBM27 DPP4 SAR1A IDE PUS1 OXSM CYP2C8 RPRD2 NUP93 AP3B1 SLC25A22 GCKR OSTC H6PD ADD2 PTPN12 TNXB PYM1 CPNE3 HADH GBA1 HSD17B11 AGK RBM17 RBM10 CNP TRIM21 UQCRFS1 NDUFA11 TUT7 SF3A3 GNPDA1 CDH5 PNPT1 PROX1 RETSAT GOLGA2 RAP1A MYBBP1A EIF3G NNT SPARCL1 ARFRP1 SMARCA1 RAB1B ZFYVE1 RBM45 BHMT MAN1A1 AMT ACADVL CHID1 CYP4F3 ATP6V1A AKR1C4 GLYAT NCKAP1 SUCLG1 SH3KBP1 DCP1A TBCB TMEM63B GGCX PODN GID8 HECTD3 ACSL1 STAT3 DNAJB2 SLCO2B1 TAF4 ZHX1 NOP2 PXMP2 SLTM RNF213 ITPA ADK AFDN PCCA EXOSC2 UQCC1 APOC1 ACTR1B AP1B1 PNN LDAH GOLGA5 NHERF1 TMT1A LDHA S100A9 UGGT1 CLIP1 DOCK1 PIK3C2A PYCR3 MAP1A PPP3R1 SF3B2 XPO5 HMGB3 PRRC2C UBR4 CLPTM1 RAB1A LRPAP1 RBM19 CYP27A1 FLNA TMEM33 FETUB SNRNP200 HNRNPU ARFGAP3 MRPL47 MAGT1 NSFL1C PABPC4 CCT4 MTUS1 SF3A1 CYP7B1 ACADM MYL12A AGO2 SCRIB GGT1 SLC37A4 SLC25A13 HBB LIMS1 TIMM23 CYP2E1 TMT1B TYSND1 GRIPAP1 MIA2 RCOR1 VARS1 NMT2 NDUFS1 CUTC CAVIN1 GRSF1 UBAP2 TP53BP2 STRIP1 SERPINA5 CYP4A22 CAPRIN1 GOLGB1 CLU MRPL21 ACTR2 STXBP1 PTGS1 EMILIN1 CSDE1 DRG2 PAF1 RXRA WARS1 ELMO1 CHMP5 TCN2 GFPT1 SEC24B SLC27A5 WDR75 LIMS2 TRMU SND1 SAA4 EMILIN2 HERC1 IRGQ RPL23 RPTOR PSMD12 SLC25A21 UBQLN1 PAWR SLC25A16 MYO1D DAG1 HNRNPH3 RBM4 RHOT2 AAK1 COL5A2 CHAMP1 UCHL3 PIN1 TRMT2A RIDA CAV1 SART1 COL6A3 OPLAH PPFIA1 EEA1 CPT1A MYH10 EWSR1 FIP1L1 LMNA METTL3 CNOT12 EIF4ENIF1 RNF20 NGRN DDX6 MTM1 CHDH POLR2D DSG2 EPB41 NECTIN1 DAZAP1 ATP6V0A1 UBAP2L CEP170 MAOA ACSS3 RDH14 TMPRSS6 QPCTL DDAH1 AGPAT1 NDUFA7 HACL2 UBL4A NFASC PMPCB GCC2 PDIA3 TP53BP1 SLC25A11 LRG1 KTN1 PDP1 LARP1 SUB1 RMC1 NUP50 RBKS EMC3 EIF2B1 EXOC2 FLOT2 FBXO4 RPS9 ZC3H13 IK SUPV3L1 NUDT12 UQCRC1 SIRPG DNAJC13 EIF3L RAB18 HTATIP2 SNTB2 IFIT1 EIF1 MECP2 RNF25 APOE WDFY1 SEC11A PHRF1 COPB1 UQCRB EIF4B MTCH1 CTTN ATP5F1A VPS35L GART SEC63 MEPCE SLC25A1 ACAD8 MAP3K20 STAM2 MTG1 PEX16 HNRNPK HAO1 MYO1C ALG6 CDK13 RPUSD3 PDCD5 LETMD1 MTSS1 ABCB10 KDSR STX12 NUMA1 MLEC UBE3A HAO2 CCDC86 ELAVL1 VIL1 CTSD CTBP1 RARRES2 ENTPD6 SLC25A3 RPL32 NUP58 DDOST ANP32B AIMP2 QTRT1 PLA2G4A LIG4 UBE2H CSTB PURB AZGP1 RAD21 UBQLN2 CRYZ CD44 CDC42EP4 PEX5 FECH PRKDC STK38 ZBTB20 FTHL17 ATP6V1H SH3GLB2 BGN APOBR PPIH NLRX1 ELP5 GLYR1 PTRH2 PPFIBP1 LRRC57 ZNF638 ACTR3 RANBP1 MDH2 ACOT2 TSC1 MTX2 PSME1 MTERF3 SSR4 ERAP1 ARPC5L EMC1 AKAP8 BCLAF1 SEC24D FKBP11 ANXA9 TPD52 UFSP2 MTX3 SLC25A6 PSAP MIA3 LYRM7 HSDL2 GLUL GOSR1 NDUFB4 UVRAG RABEP1 TOX4 SLC25A18 DIS3 AKAP9 DBT SNX7 TERF2 GFUS MYO18A ALDH5A1 POLG2 EPN1 TNC PRPF19 MLX MVK NENF HEXIM2 SURF4 ADPGK MED4 ACIN1 TOM1L2 TTC1 HMGB1 PRMT5 SNX2 FMO3 SETD3
